Paper: PMC3107542
Source: Rummagene, which extracts columns of genes from supplementary tables. Genes are given as human symbols even where the study used another organism, and not in the table's order.

Column: v1.xml-Table_3-position
Genes (5): KRT4 KRT79 KRT27 KRT9 KRT20
